Paper: PMC5929421 (part 4 of 5)
Source: Rummagene, which extracts columns of genes from supplementary tables. Genes are given as human symbols even where the study used another organism, and not in the table's order.

Column: oncotarget-09-19730-s002.xlsx-BJ_hTERT_SV40-ENSGID
Caption: 909, 1,090, 1,247, and 794 hypoxia-induced differentially expressed genes (hDEGs), respectively (Table 1 and **Supplementary Table 1**)
Genes (1194): AARS2, AASS, ABCA1, ABCA10, ABCA5, ABCB8, ABCC3, ABCF2, ABHD11, ABLIM2, ABTB1, ACKR4, ACO1, ACOT7, ACP2, ACSBG1, ACSL5, ACTG2, ACY1, ADAMTS5, ADARB1, ADCK5, ADD3, ADGRD1, ADGRL1, ADGRL4, ADISSP, ADRM1, AFAP1L1, AFDN, AFF1, AIMP2, AK1, AK4, AKNAD1, AKR1B1, AKR1C3, ALDH1L2, ALDH6A1, ALDOC, ALYREF, AMACR, AMIGO2, AMN1, AMPD3, ANKRD10, ANKRD12, ANKRD37, ANKRD39, ANKS1B, ANO6, ANTXR2, ANXA3, AOX1, AP1AR, APC2, APLN, APOBEC3B, APOBEC3F, APOBEC3G, APOL2, APOLD1, APRT, ARAP3, ARB2A, AREG, ARFGAP2, ARG2, ARHGAP1, ARHGAP21, ARHGAP24, ARHGAP26, ARHGEF25, ARHGEF28, ARL9, ARLN, ARSK, ASL, ASNS, ASS1, ATAD3A, ATAD3B, ATF3, ATG16L2, ATOH8, ATP11B, ATP11C, ATP13A3, ATP1B1, ATP2B1, ATP5F1D, ATRIP, ATRNL1, AUH, AURKAIP1, B4GALNT4, BACH1, BACH2, BAIAP2, BAK1, BBS2, BCAT1, BCHE, BCS1L, BDKRB2, BEND6, BEST1, BEX2, BFSP1, BHLHE40, BHMT2, BIRC3, BKGD, BNIP3, BNIP3L, BOLA3, BRD10, BRF2, BRWD1, BRWD3, BST2, BTBD2, BTG1, BTN3A3, BZW1, C10orf88, C11orf24, C12orf57, C1QBP, C1QL1, C1QTNF1, C1orf115, C1orf122, C1orf21, C22orf23, C2orf72, C4orf33, C5orf24, CA9, CALCOCO1, CALR, CAMK2N1, CARD16, CARMIL2, CARS1, CASP4, CAVIN2, CAVIN4, CBR3, CBS, CBX7, CCDC24, CCDC3, CCDC51, CCDC71L, CCDC74A, CCDC85A, CCDC93, CCDC97, CCL2, CCL20, CCL5, CCNG1, CCNG2, CCNI, CCNJL, CCNO, CD163L1, CD24, CD320, CD46, CD82, CDA, CDC42BPA, CDCA7L, CDCP1, CDK19, CDK5, CDKN1C, CDO1, CDON, CEACAM19, CEBPB, CEBPG, CEP15, CEP350, CFAP184, CFAP300, CHAC1, CHIC2, CHLSN, CHMP1B, CHRM3, CHRNA5, CIDEB, CITED4, CLBA1, CLDN1, CLEC2D, CLEC3B, CLGN, CLIC4, CLIP4, CLMN, CLN6, CLUH, CMKLR2, CNGA1, CNIH3, CNTN3, COCH, COL11A1, COL13A1, COL18A1, COL1A1, COL1A2, COL4A1, COL4A3, COL4A4, COL5A3, COL6A1, COL8A2, COMMD4, COQ3, COQ8A, CORO1A, CORO2B, COXFA4L3, CPA3, CPA4, CPED1, CPQ, CPT1A, CPVL, CPXM2, CPZ, CREB1, CREB5, CREBRF, CRELD2, CRY2, CSF2, CSF3, CSGALNACT2, CSRP2, CTH, CTSC, CTSF, CTU2, CUL7, CUZD1, CXCL1, CXCL11, CXCL12, CXCL16, CXCL2, CXCL6, CXCL8, CYB561, CYB5A, CYBRD1, DAPK1, DBNL, DCHS1, DDIT3, DDIT4, DDIT4L, DDR2, DDX3Y, DDX49, DEMA1, DENND2A, DGCR6, DGKH, DHODH, DHRS2, DIO2, DISP2, DLL4, DLX1, DMD, DMGDH, DMXL1, DNAH11, DNAJC30, DNLZ, DNPEP, DOCK11, DOCK2, DOCK4, DOCK9, DOK3, DPF1, DPF3, DPP4, DPT, DPY19L1, DPY19L2, DRAM1, DRAM2, DRC10, DRC3, DTNA, DUS2, DUS3L, DUSP2, DUSP5, DUSP6, DYNC2I2, DYRK4, E4F1, EBF4, EBNA1BP2, ECHDC3, EDA2R, EEF2KMT, EEIG2, EFNA1, EGF, EGLN1, EIF4B, EIF5A, ELAC1, ELK3, ELK4, ELMOD1, ELOA, EML5, EMP3, ENDOD1, ENHO, ENO2, EPHB2, ERMP1, ERN1, ERRFI1, ETFB, ETV1, ETV4, EVA1C, EVC2, EVI2A, EVI2B, EXOC8, EXOG, F2R, F2RL1, FAAP100, FABP5, FADS1, FADS3, FAH, FAM117B, FAM135A, FAM162A, FAM167B, FAM180A, FAM241A, FAM24B, FAP, FARSB, FAXDC2, FBLIM1, FBLN7, FBN2, FBXL6, FBXO16, FBXO32, FCGRT, FCHO2, FCMR, FER, FERMT1, FGF1, FGF11, FHL1, FIBCD1, FIBIN, FIG4, FKBP11, FLAD1, FLNC, FLRT2, FMNL2, FNDC10, FNIP1, FOXN3, FOXO4, FOXRED1, FRZB, FSAF1, FXN, FYN, G6PC3, GAB1, GAB2, GABARAPL1, GALNT14, GALNT16, GALNT3, GAMT, GAPDHS, GAREM2, GARRE1, GASK1B, GBE1, GBP4, GCC2, GCSAM, GDAP1, GEMIN6, GGPS1, GIPC3, GKAP1, GLCCI1, GLCE, GLIS3, GLRB, GLT8D2, GMCL1, GMPPA, GNG11, GNG4, GOLGA8A, GPAT2, GPATCH4, GPC6, GPCPD1, GPD1L, GPNMB, GPR137C, GPR176, GPR4, GPRC5B, GPRIN1, GPSM2, GRIA1, GRWD1, GSDMB, GSTZ1, GTF2H2, GTF2IRD2B, GTF3C6, GUCY1A2, GUK1, GYPC, H1-2, H2AC6, H2BC5, H2BC8, H3C10, HBP1, HDAC9, HDGFL2, HECA, HEG1, HGH1, HHLA1, HIVEP1, HMBOX1, HMBS, HMGN2, HNRNPH1, HOATZ, HOOK2, HOXD10, HRAS, HSBP1L1, HSD11B1, HSD17B10, HSPA12A, HSPB8, HSPBP1, HSPE1, HTR7, IBA57, ICAM1, ICOSLG, ID1, ID3, IDO1, IFI30, IFI6, IFIT2, IFIT5, IFITM3, IFNAR2-IL10RB, IGBP1, IGFBP2, IGFBP3, IGFBP6, IGIP, IGSF3, IL11, IL17RD, IL18R1, IL1A, IL1B, IL1R1, IL20RB, IL22RA1, IL24, IL33R, IL3RA, IL6, IL6ST, IMP4, IMPA2, INHBA, INHBE, INPP4B, INSIG2, INSYN2B, IPMK, IPO13, IPO4, IRAK2, IRS2, ISOC2, ITGA1, ITGB3, ITGB4, ITGB8, ITPR1, ITPR2, JAM2, JMJD4, JMJD7, JMY, JPH1, KCNAB2, KCNC4, KCNG1, KCNJ15, KCNQ5, KCNT2, KCTD12, KCTD16, KCTD17, KDM6B, KDM7A, KDSR, KIAA1958, KIF13B, KITLG, KLF10, KLF11, KLF13, KLF15, KLF3, KLF4, KLF5, KLF9, KLHL18, KLHL24, KRT7, KRT8, KRT81, KRTAP2-3, KYAT1, LACC1, LAMA3, LAP3, LARS2, LDB2, LEPR, LETM1, LGALS3BP, LGMN, LHX9, LIN7A, LONRF1, LOX, LOXL4, LPXN, LRATD2, LRIG1, LRP11, LRRC2, LTBP1, LTBP4, LURAP1L, LY6E, LY96, LYPD1, LZTS3, MAFF, MAFG, MAGED1, MAGI2, MAGOHB, MAN1A1, MAN2A1, MANF, MAP1A, MAP3K20, MAPK11, MAPK13, MAPK8IP1, MARCHF2, MASP1, MASP2, MATCAP1, MCTP1, MDK, MECR, MEDAG, MEST, METRN, MEX3C, MFHAS1, MGARP, MICOS13, MIMS2, MKNK2, MKS1, MME, MMP16, MOAP1, MOCOS, MON1A, MOSMO, MOV10L1, MOXD1, MPDZ, MRAS, MRPL12, MRPL24, MRPL4, MRPS12, MSRB1, MSTO1, MT1E, MTG2, MTHFD2, MTURN, MUC1, MUTYH, MXI1, MXRA5, MYBBP1A, MYD88, MYH15, MYL9, MYLIP, MYO1D, MYO7B, MYPN, MYRF, N4BP2L1, N4BP2L2, NAB1, NACC1, NAMPT, NANP, NBPF20, NBPF3, NBPF9, NCBP3, NCDN, NCF2, NCKAP5, NCLN, NDFIP2, NDRG1, NDUFAF3, NDUFC1, NEDD4, NEDD4L, NFASC, NFIB, NFIL3, NFKBIA, NFKBIZ, NIBAN1, NIPAL1, NIPAL4, NIPSNAP2, NLN, NME1, NMI, NNMT, NOC2L, NOC4L, NOG, NOL6, NOP53, NOTCH2NLA, NOTCH3, NPAS2, NPC1, NPC2, NPIPA8, NPL, NPPB, NPTXR, NQO1, NR1D2, NR3C2, NRCAM, NRG1, NRXN3, NT5E, NTN4, NUPR1, NVL, NXPH4, OBSCN, OCLN, ODC1, OGFR, OGFRL1, OGT, OLR1, OPCML, OPN3, OPTN, ORAI3, OSCP1, OSMR, OTUD1, OXCT1, OXTR, P3H2, P4HA1, PAFAH2, PALM, PALM2AKAP2, PAM, PAMR1, PAPPA, PAPPA2, PAPSS2, PAQR5, PAQR8, PARD3B, PARP8, PAX8, PBXIP1, PC, PCCB, PCDHGB7, PCK2, PCMTD1, PCMTD2, PCSK7, PDCD4, PDCL3, PDE4D, PDE4DIP, PDE8B, PDIA4, PDK1, PDLIM7, PDSS1, PECAM1, PEG10, PELI1, PEMT, PENK, PERM1, PERP, PFAS, PGAP2, PGM5, PHACTR1, PHF24, PHGDH, PHLDA1, PIANP, PID1, PIERCE1, PIEZO2, PIK3C2B, PIK3R3, PIM1, PIM3, PIR, PKD1L1, PKMYT1, PLA2R1, PLAAT4, PLAU, PLEKHA5, PLGLB2, PLK2, PLOD2, PLPP3, PLPP4, PLSCR4, PNPO, PNRC1, POC1B, PODN, PODXL2, POFUT1, POFUT4, POLD2, POLR1A, POLR2L, POLR3H, POP1, POP5, POSTN, PPARA, PPDPF, PPFIA3, PPFIA4, PPIB, PPP1R14B, PPP1R3G, PRADC1, PRELID1, PRKAA2, PRKCE, PRKCH, PRKG1, PRLR, PRMT7, PROCR, PROS1, PROZ, PRRG4, PRSS12, PRSS35, PRUNE2, PSAT1, PSG1, PSG2, PSG5, PSG6, PSG9, PSMC2, PSMC4, PSMD11, PTAR1, PTCD2, PTGES2, PTGS1, PTGS2, PTN, PTPN12, PTPRB, PTPRM, PTPRN, PTX3, PUS7L, PWP2, PXDN, PYCR3, PYROXD2, QTMAN, RAB30, RAB36, RAB38, RAB3B, RAB3IP, RABEPK, RAD9A, RAPGEF4, RAPH1, RARB, RARRES2, RASGRF1, RASGRF2, RASSF2, RB1CC1, RBL2, RBM42, RBP7, RCAN2, REEP3, REPS2, RERE, REXO5, RFT1, RFTN1, RFX2, RGS17, RHOB, RHOBTB1, RHOBTB3, RHOJ, RIC1, RICTOR, RIN1, RMI2, RNF103, RNF152, RNF157, RNF19A, RNF24, ROGDI, RORA, RPL22L1, RPP25L, RPP40, RPRD1A, RPS6KA2, RPS6KA3, RPS6KA4, RPS6KA5, RRP1, RRP7A, RRP8, RRP9, RRS1, RSL24D1, RSPH14, RSPO3, RTN4IP1, RUNDC3B, RUVBL2, S100A3, S100A4, SARM1, SAT1, SBF2, SCD, SCFD2, SCML1, SCN9A, SDCBP, SDF2L1, SDSL, SEC11C, SEL1L3, SEMA3E, SEMA4F, SEPTIN10, SERINC2, SERPINB2, SERPINE1, SERPINE2, SERTAD4, SETBP1, SGIP1, SGPL1, SH3BP5, SH3PXD2B, SH3RF2, SHC2, SHPK, SIL1, SIRT3, SIRT7, SLC10A3, SLC16A2, SLC16A7, SLC17A5, SLC18A2, SLC1A1, SLC1A4, SLC22A15, SLC22A3, SLC24A1, SLC25A10, SLC25A20, SLC25A22, SLC25A36, SLC25A39, SLC26A6, SLC2A3, SLC35C1, SLC37A2, SLC38A1, SLC38A2, SLC38A4, SLC39A3, SLC43A1, SLC43A2, SLC43A3, SLC5A3, SLC6A15, SLC6A17, SLC6A8, SLC6A9, SLC7A11, SLCO2A1, SLIRP, SMARCA4, SMPD1, SMPDL3A, SNN, SNPH, SNRPE, SNTB1, SNTG2, SNX16, SNX25, SNX30, SNX9, SORCS1, SOX6, SP4, SPAG4, SPARC, SPATA17, SPOCD1, SPOPL, SPRED1, SPRED2, SPRY1, SPRY2, SPRYD7, SPTLC3, SPX, SREBF2, SRM, SRSF5, ST3GAL6, ST6GAL2, ST6GALNAC3, STAC, STARD10, STC1, STC2, STIMATE, STMN3, STON1, STYK1, SULF1, SUSD5, SVEP1, SYT1, TAB3, TACO1, TAF1C, TAF4B, TAGLN, TANC2, TANK, TARS1, TBCK, TBL3, TCEA3, TCP11L2, TEAD1, TEDC2, TELO2, TENT5B, TERT, TEX29, TFPI, TFRC, TGFBR3, THBS1, THNSL1, THRB, THSD1, TIFA, TIMM8B, TKFC, TLE1, TLE2, TLR2, TLR3, TLR4, TM2D1, TMCC3, TMEFF2, TMEM141, TMEM158, TMEM161A, TMEM168, TMEM170B, TMEM171, TMEM177, TMEM178B, TMEM200A, TMEM26, TMEM40, TMEM41B, TMEM45A, TMEM71, TMEM87B, TMTC2, TNFAIP3, TNFRSF10D, TNIP1, TNK1, TNNT1, TOMM40, TOMM40L, TOR3A, TOX2, TP53I11, TP53I3, TP53INP1, TPBG, TPCN1, TPD52L1, TPP1, TPST1, TPT1, TRAP1, TRIB2, TRIB3, TRIM14, TRIM34, TRIM69, TRMT5, TRNP1, TRPM7, TRPM8, TSHZ3, TSLP, TSPAN2, TSPOAP1, TSSK3, TTBK2, TTC5, TTC8, TTLL7, TUBB2A, TUBB3, TUT1, TXNIP, UBA7, UBALD2, UBE2D4, UCP2, UHRF2, ULK2, USP25, USP43, USP44, USP5, USP53, UST, VAMP2, VARS1, VAT1L, VCP, VEGFA, VIPAS39, VLDLR, VPS13A, WASF1, WASHC1, WDFY3, WDR4, WDR77, WDSUB1, WFDC3, WIZ, WNT2B, WNT5B, XPO6, XPOT, XXYLT1, YDJC, YPEL2, YPEL3, YPEL5, YTHDC1, ZBED11, ZBED6, ZBTB1, ZBTB38, ZBTB44, ZC3H12A, ZC3H12C, ZC3H6, ZC3HAV1L, ZCCHC24, ZDBF2, ZDHHC12, ZFC3H1, ZFP41, ZHX2, ZKSCAN3, ZMAT3, ZMYM2, ZNF143, ZNF185, ZNF30, ZNF326, ZNF367, ZNF385D, ZNF395, ZNF441, ZNF506, ZNF526, ZNF619, ZNF777, ZNF786, ZNF804A, ZNF839, ZNFX1, ZP1, ZRANB1, ZSWIM4, ZXDB

Column: oncotarget-09-19730-s002.xlsx-BJ_hTERT_SV40-gene
Caption: 909, 1,090, 1,247, and 794 hypoxia-induced differentially expressed genes (hDEGs), respectively (Table 1 and **Supplementary Table 1**)
Genes (1196): AARS2, AASS, ABCA1, ABCA10, ABCA5, ABCB8, ABCC3, ABCF2, ABHD11, ABLIM2, ABTB1, ACKR4, ACO1, ACOT7, ACP2, ACSBG1, ACSL5, ACTG2, ACY1, ADAMTS5, ADARB1, ADCK5, ADD3, ADGRD1, ADGRL1, ADGRL4, ADISSP, ADRM1, AFAP1L1, AFDN, AFF1, AIMP2, AK1, AK4, AKNAD1, AKR1B1, AKR1C3, ALDH1L2, ALDH6A1, ALDOC, ALYREF, AMACR, AMIGO2, AMN1, AMPD3, ANKRD10, ANKRD12, ANKRD37, ANKRD39, ANKS1B, ANO6, ANTXR2, ANXA3, AOX1, AP1AR, APC2, APLN, APOBEC3B, APOBEC3F, APOBEC3G, APOL2, APOLD1, APRT, ARAP3, ARB2A, AREG, ARFGAP2, ARG2, ARHGAP1, ARHGAP21, ARHGAP24, ARHGAP26, ARHGEF25, ARHGEF28, ARL9, ARLN, ARSK, ASL, ASNS, ASS1, ATAD3A, ATAD3B, ATF3, ATG16L2, ATOH8, ATP11B, ATP11C, ATP13A3, ATP1B1, ATP2B1, ATP5F1D, ATRIP, ATRNL1, AUH, AURKAIP1, B4GALNT4, BACH1, BACH2, BAIAP2, BAK1, BBS2, BCAT1, BCHE, BCS1L, BDKRB2, BEND6, BEST1, BEX2, BFSP1, BHLHE40, BHMT2, BIRC3, BKGD, BNIP3, BNIP3L, BOLA3, BRD10, BRF2, BRWD1, BRWD3, BST2, BTBD2, BTG1, BTN3A3, BZW1, C10orf88, C11orf24, C12orf57, C1QBP, C1QL1, C1QTNF1, C1orf115, C1orf122, C1orf21, C22orf23, C2orf72, C4orf33, C5orf24, CA9, CALCOCO1, CALR, CAMK2N1, CARD16, CARMIL2, CARS1, CASP4, CAVIN2, CAVIN4, CBR3, CBS, CBX7, CCDC24, CCDC3, CCDC51, CCDC71L, CCDC74A, CCDC85A, CCDC93, CCDC97, CCL2, CCL20, CCL5, CCNG1, CCNG2, CCNI, CCNJL, CCNO, CD163L1, CD24, CD320, CD46, CD82, CDA, CDC42BPA, CDCA7L, CDCP1, CDK19, CDK5, CDKN1C, CDO1, CDON, CEACAM19, CEBPB, CEBPG, CEP15, CEP350, CFAP184, CFAP300, CHAC1, CHIC2, CHLSN, CHMP1B, CHRM3, CHRNA5, CIDEB, CITED4, CLBA1, CLDN1, CLEC2D, CLEC3B, CLGN, CLIC4, CLIP4, CLMN, CLN6, CLUH, CMKLR2, CNGA1, CNIH3, CNTN3, COCH, COL11A1, COL13A1, COL18A1, COL1A1, COL1A2, COL4A1, COL4A3, COL4A4, COL5A3, COL6A1, COL8A2, COMMD4, COQ3, COQ8A, CORO1A, CORO2B, COXFA4L3, CPA3, CPA4, CPED1, CPQ, CPT1A, CPVL, CPXM2, CPZ, CREB1, CREB5, CREBRF, CRELD2, CRY2, CSF2, CSF3, CSGALNACT2, CSRP2, CTH, CTSC, CTSF, CTU2, CUL7, CUZD1, CXCL1, CXCL11, CXCL12, CXCL16, CXCL2, CXCL6, CXCL8, CYB561, CYB5A, CYBRD1, DAPK1, DBNL, DCHS1, DDIT3, DDIT4, DDIT4L, DDR1, DDR2, DDX39B, DDX3Y, DDX49, DEMA1, DENND2A, DGCR6, DGKH, DHODH, DHRS2, DIO2, DISP2, DLL4, DLX1, DMD, DMGDH, DMXL1, DNAH11, DNAJC30, DNLZ, DNPEP, DOCK11, DOCK2, DOCK4, DOCK9, DOK3, DPF1, DPF3, DPP4, DPT, DPY19L1, DPY19L2, DRAM1, DRAM2, DRC10, DRC3, DTNA, DUS2, DUS3L, DUSP2, DUSP5, DUSP6, DYNC2I2, DYRK4, E4F1, EBF4, EBNA1BP2, ECHDC3, EDA2R, EEF2KMT, EEIG2, EFNA1, EGF, EGLN1, EIF4B, EIF5A, ELAC1, ELK3, ELK4, ELMOD1, ELOA, EML5, EMP3, ENDOD1, ENHO, ENO2, EPHB2, ERMP1, ERN1, ERRFI1, ETFB, ETV1, ETV4, EVA1C, EVC2, EVI2A, EVI2B, EXOC8, EXOG, F2R, F2RL1, FAAP100, FABP5, FADS1, FADS3, FAH, FAM117B, FAM135A, FAM162A, FAM167B, FAM180A, FAM241A, FAM24B, FAP, FARSB, FAXDC2, FBLIM1, FBLN7, FBN2, FBXL6, FBXO16, FBXO32, FCGRT, FCHO2, FCMR, FER, FERMT1, FGF1, FGF11, FHL1, FIBCD1, FIBIN, FIG4, FKBP11, FLAD1, FLNC, FLRT2, FMNL2, FNDC10, FNIP1, FOXN3, FOXO4, FOXRED1, FRZB, FSAF1, FXN, FYN, G6PC3, GAB1, GAB2, GABARAPL1, GALNT14, GALNT16, GALNT3, GAMT, GAPDHS, GAREM2, GARRE1, GASK1B, GBE1, GBP4, GCC2, GCSAM, GDAP1, GEMIN6, GGPS1, GIPC3, GKAP1, GLCCI1, GLCE, GLIS3, GLRB, GLT8D2, GMCL1, GMPPA, GNG11, GNG4, GOLGA8A, GPAT2, GPATCH4, GPC6, GPCPD1, GPD1L, GPNMB, GPR137C, GPR176, GPR4, GPRC5B, GPRIN1, GPSM2, GRIA1, GRWD1, GSDMB, GSTZ1, GTF2H2, GTF2IRD2B, GTF3C6, GUCY1A2, GUK1, GYPC, H1-2, H2AC19, H2AC6, H2BC5, H3C10, HBP1, HDAC9, HECA, HEG1, HGH1, HHLA1, HIVEP1, HLA-B, HLA-C, HMBOX1, HMBS, HMGN2, HNRNPH1, HOATZ, HOOK2, HOXD10, HRAS, HSBP1L1, HSD11B1, HSD17B10, HSPA12A, HSPA1B, HSPB8, HSPBP1, HSPE1, HTR7, IBA57, ICAM1, ICOSLG, ID1, ID3, IDO1, IER3, IFI30, IFI6, IFIT2, IFIT5, IFITM3, IGBP1, IGFBP2, IGFBP3, IGFBP6, IGIP, IGSF3, IL11, IL17RD, IL18R1, IL1A, IL1B, IL1R1, IL20RB, IL22RA1, IL24, IL33R, IL3RA, IL6, IL6ST, IMP4, IMPA2, INHBA, INHBE, INPP4B, INSIG2, INSYN2B, IPMK, IPO13, IPO4, IRAK2, IRS2, ISOC2, ITGA1, ITGB3, ITGB4, ITGB8, ITPR1, ITPR2, JAM2, JMJD4, JMJD7, JMY, JPH1, KCNAB2, KCNC4, KCNG1, KCNJ15, KCNQ5, KCNT2, KCTD12, KCTD16, KCTD17, KDM6B, KDM7A, KDSR, KIAA1958, KIF13B, KITLG, KLF10, KLF11, KLF13, KLF15, KLF3, KLF4, KLF5, KLF9, KLHL18, KLHL24, KRT7, KRT8, KRT81, KRTAP2-3, KYAT1, LACC1, LAMA3, LAP3, LARS2, LDB2, LEPR, LETM1, LGALS3BP, LGMN, LHX9, LIN7A, LONRF1, LOX, LOXL4, LPXN, LRATD2, LRIG1, LRP11, LRRC2, LTBP1, LTBP4, LURAP1L, LY6E, LY96, LYPD1, LZTS3, MAFF, MAFG, MAGED1, MAGI2, MAGOHB, MAN1A1, MAN2A1, MANF, MAP1A, MAPK11, MAPK13, MAPK8IP1, MASP1, MASP2, MATCAP1, MCTP1, MDK, MECR, MEDAG, MEST, METRN, MEX3C, MFHAS1, MGARP, MICOS13, MIMS2, MKNK2, MKS1, MME, MMP16, MOAP1, MOCOS, MON1A, MOSMO, MOV10L1, MOXD1, MPDZ, MRAS, MRPL12, MRPL24, MRPL4, MRPS12, MSRB1, MSTO1, MT1E, MTG2, MTHFD2, MTURN, MUC1, MUTYH, MXI1, MXRA5, MYBBP1A, MYD88, MYH15, MYL9, MYLIP, MYO1D, MYO7B, MYPN, MYRF, N4BP2L1, N4BP2L2, NAB1, NACC1, NAMPT, NANP, NBPF20, NBPF3, NBPF9, NCBP3, NCDN, NCF2, NCKAP5, NCLN, NDFIP2, NDRG1, NDUFAF3, NDUFC1, NEDD4, NEDD4L, NFASC, NFIB, NFIL3, NFKBIA, NFKBIZ, NIBAN1, NIPAL1, NIPAL4, NIPSNAP2, NLN, NME1, NMI, NNMT, NOC2L, NOC4L, NOG, NOL6, NOP53, NOTCH3, NPAS2, NPC1, NPC2, NPIPA8, NPL, NPPB, NPTXR, NQO1, NR1D2, NR3C2, NRCAM, NRG1, NRXN3, NT5E, NTN4, NUPR1, NVL, NXPH4, OBSCN, OCLN, ODC1, OGFR, OGFRL1, OGT, OLR1, OPCML, OPN3, OPTN, ORAI3, OSCP1, OSMR, OTUD1, OXCT1, OXTR, P3H2, P4HA1, PAFAH2, PALM, PALM2AKAP2, PAM, PAMR1, PAPPA, PAPPA2, PAPSS2, PAQR5, PAQR8, PARD3B, PARP8, PAX8, PBXIP1, PC, PCCB, PCDHGB7, PCK2, PCMTD1, PCMTD2, PCSK7, PDCD4, PDCL3, PDE4D, PDE4DIP, PDE8B, PDIA4, PDK1, PDLIM7, PDSS1, PECAM1, PEG10, PELI1, PEMT, PENK, PERM1, PERP, PFAS, PGAP2, PGM5, PHACTR1, PHF24, PHGDH, PHLDA1, PIANP, PID1, PIERCE1, PIEZO2, PIK3C2B, PIK3R3, PIM1, PIM3, PIR, PKD1L1, PKMYT1, PLA2R1, PLAAT4, PLAU, PLEKHA5, PLGLB2, PLK2, PLOD2, PLPP3, PLPP4, PLSCR4, PNPO, PNRC1, POC1B, PODN, PODXL2, POFUT1, POFUT4, POLD2, POLR1A, POLR2L, POLR3H, POP1, POP5, POSTN, PPARA, PPDPF, PPFIA3, PPFIA4, PPIB, PPP1R11, PPP1R14B, PPP1R3G, PRADC1, PRELID1, PRKAA2, PRKCE, PRKCH, PRKG1, PRLR, PRMT7, PROCR, PROS1, PROZ, PRRG4, PRSS12, PRSS35, PRUNE2, PSAT1, PSG1, PSG2, PSG5, PSG6, PSG9, PSMC2, PSMC4, PSMD11, PTAR1, PTCD2, PTGES2, PTGS1, PTGS2, PTN, PTPN12, PTPRB, PTPRM, PTPRN, PTX3, PUS7L, PWP2, PXDN, PYCR3, PYROXD2, QTMAN, RAB30, RAB36, RAB38, RAB3B, RAB3IP, RABEPK, RAD9A, RAPGEF4, RAPH1, RARB, RARRES2, RASGRF1, RASGRF2, RASSF2, RB1CC1, RBL2, RBM42, RBP7, RCAN2, REEP3, REPS2, RERE, RFT1, RFTN1, RFX2, RGS17, RHOB, RHOBTB1, RHOBTB3, RHOJ, RIC1, RICTOR, RIN1, RMI2, RNF103, RNF152, RNF157, RNF19A, RNF24, ROGDI, RORA, RPL22L1, RPP25L, RPP40, RPRD1A, RPS6KA2, RPS6KA3, RPS6KA4, RPS6KA5, RRP1, RRP7A, RRP8, RRP9, RRS1, RSL24D1, RSPH14, RSPO3, RTN4IP1, RUNDC3B, RUVBL2, S100A3, S100A4, SARM1, SAT1, SBF2, SCD, SCFD2, SCML1, SCN9A, SDCBP, SDF2L1, SDSL, SEC11C, SEL1L3, SEMA3E, SEMA4F, SERINC2, SERPINB2, SERPINE1, SERPINE2, SERTAD4, SETBP1, SGIP1, SGPL1, SH3BP5, SH3PXD2B, SH3RF2, SHC2, SHPK, SIL1, SIRT3, SIRT7, SLC10A3, SLC16A2, SLC16A7, SLC17A5, SLC18A2, SLC1A1, SLC1A4, SLC22A15, SLC22A3, SLC24A1, SLC25A10, SLC25A20, SLC25A22, SLC25A36, SLC25A39, SLC26A6, SLC2A3, SLC35C1, SLC37A2, SLC38A1, SLC38A2, SLC38A4, SLC39A3, SLC43A1, SLC43A2, SLC43A3, SLC5A3, SLC6A15, SLC6A17, SLC6A8, SLC6A9, SLC7A11, SLCO2A1, SLIRP, SMARCA4, SMPD1, SMPDL3A, SNN, SNPH, SNRPE, SNTB1, SNTG2, SNX16, SNX25, SNX30, SNX9, SOD2, SORCS1, SOX6, SP4, SPAG4, SPARC, SPATA17, SPOCD1, SPOPL, SPRED1, SPRED2, SPRY1, SPRY2, SPRYD7, SPTLC3, SPX, SREBF2, SRM, SRSF5, ST3GAL6, ST6GAL2, ST6GALNAC3, STAC, STARD10, STC1, STC2, STIMATE, STMN3, STON1, STYK1, SULF1, SUSD5, SVEP1, SYT1, TAB3, TACO1, TAF1C, TAF4B, TAGLN, TANC2, TANK, TARS1, TBCK, TBL3, TCEA3, TCP11L2, TEAD1, TEDC2, TELO2, TENT5B, TERT, TEX29, TFPI, TFRC, TGFBR3, THBS1, THNSL1, THRB, THSD1, TIFA, TIMM8B, TKFC, TLE1, TLE2, TLR2, TLR3, TLR4, TM2D1, TMCC3, TMEFF2, TMEM141, TMEM158, TMEM161A, TMEM168, TMEM170B, TMEM171, TMEM177, TMEM178B, TMEM200A, TMEM26, TMEM40, TMEM41B, TMEM45A, TMEM71, TMEM87B, TMTC2, TNFAIP3, TNFRSF10D, TNIP1, TNK1, TNNT1, TOMM40, TOMM40L, TOR3A, TOX2, TP53I11, TP53I3, TP53INP1, TPBG, TPCN1, TPD52L1, TPP1, TPST1, TPT1, TRAP1, TRIB2, TRIB3, TRIM14, TRIM34, TRIM69, TRMT5, TRNP1, TRPM7, TRPM8, TSHZ3, TSLP, TSPAN2, TSPOAP1, TSSK3, TTBK2, TTC5, TTC8, TTLL7, TUBB2A, TUBB3, TUT1, TXNIP, UBA7, UBALD2, UBE2D4, UCP2, UHRF2, ULK2, USP25, USP43, USP44, USP5, USP53, UST, VAMP2, VARS1, VAT1L, VCP, VEGFA, VIPAS39, VLDLR, VPS13A, WASF1, WASHC1, WDFY3, WDR4, WDR77, WDSUB1, WFDC3, WIZ, WNT2B, WNT5B, XPO6, XPOT, XXYLT1, YDJC, YPEL2, YPEL3, YPEL5, YTHDC1, ZBED11, ZBED6, ZBTB1, ZBTB12, ZBTB38, ZBTB44, ZC3H12A, ZC3H12C, ZC3H6, ZC3HAV1L, ZCCHC24, ZDBF2, ZDHHC12, ZFC3H1, ZFP41, ZHX2, ZKSCAN3, ZMAT3, ZMYM2, ZNF143, ZNF185, ZNF30, ZNF326, ZNF367, ZNF385D, ZNF395, ZNF441, ZNF506, ZNF526, ZNF619, ZNF777, ZNF786, ZNF804A, ZNF839, ZNFX1, ZP1, ZRANB1, ZSWIM4, ZXDB

Column: oncotarget-09-19730-s002.xlsx-BJ_hTERT_SV40_RasG12V-ENSGID
Caption: 909, 1,090, 1,247, and 794 hypoxia-induced differentially expressed genes (hDEGs), respectively (Table 1 and **Supplementary Table 1**)
Genes (732): ABCA1, ABCF2, ABHD4, ABTB3, ACKR4, ACO1, ACTG2, ADAM12, ADAM33, ADAM8, ADAMTS14, ADAMTSL1, ADAR, ADGRA2, ADGRA3, ADGRB2, ADGRG1, ADGRL4, ADRA1D, AEBP1, AFF3, AHNAK2, AHRR, AKAP12, AKTIP, ALDH1A3, ALDH2, ALOX5AP, ALX1, AMH, AMPD3, AMPH, ANOS1, ANXA3, AOX1, APBA1, APCDD1, APOBEC3G, APOL1, APOL2, APOL3, APOL6, APPL2, AR, ARFGEF3, ARHGAP28, ARHGAP33, ARHGDIB, ARHGEF4, ARHGEF6, ARID5A, ARMCX1, ARPC5L, ASAP3, ASS1, ATP10A, ATP10D, ATP6AP1, ATP9A, AUTS2, B2M, B3GALNT1, B3GNT5, B4GALT5, B4GALT6, BATF2, BBC3, BCAR3, BCL2A1, BICC1, BICD2, BMAL2, BMP4, BRICD5, BST2, BTN3A1, BTN3A2, BTN3A3, C11orf87, C14orf39, C1R, C1S, C2CD2, C3, C3AR1, C5AR1, CA11, CA12, CAB39, CACNG4, CADM1, CADPS2, CAMK2N1, CAPN2, CARMIL1, CASP3, CASP7, CCDC68, CCDC69, CCDC77, CCDC80, CCDC81, CCL20, CCL5, CCND1, CCNJL, CD24, CD40, CD55, CD70, CDCP1, CDK15, CDK18, CDKN2C, CDYL2, CEMIP, CENPN, CERK, CFH, CHML, CHN1, CHST2, CHSY3, CIDEA, CILK1, CITED2, CLDN1, CLMB, CLU, CMIP, CMPK2, CMTR1, CNKSR3, CNP, COL11A1, COL12A1, COL13A1, COL1A1, COL1A2, COL3A1, COL4A1, COL4A2, COL4A5, COL5A1, COL5A2, COL5A3, COL8A1, CORO2B, COTL1, CPA4, CPT1B, CPVL, CPXM2, CRIP1, CSE1L, CSF2, CSF3, CSTA, CTHRC1, CTSD, CTSS, CXCL1, CXCL10, CXCL11, CXCL12, CXCL16, CXCL5, CXCL8, CYP27B1, DAPK1, DBF4B, DCN, DDIT4L, DDX60, DDX60L, DGAT2, DGKG, DGLUCY, DHCR24, DHCR7, DHX58, DIDO1, DISP2, DKK1, DNAJA4, DNAJB4, DNAJC22, DNAJC6, DNASE2, DNER, DNTTIP1, DOCK4, DPT, DTX3L, DUS3L, DUSP1, DUSP5, DUSP6, EBF1, EDIL3, EFNB1, EFNB2, EIF2AK2, ELMOD1, EMB, ENPP4, EPB41L4B, EPHB1, EPHB4, EPHX1, EPHX4, EPN2, EPSTI1, ERG28, ERRFI1, ESM1, ETS1, ETV4, ETV7, EVI2A, F2R, FAM107B, FAM167A, FAS, FAT3, FDXR, FERMT1, FEZ1, FGF5, FHIT, FITM2, FLRT2, FLT1, FLT3LG, FOSL1, FOXF1, FRMD3, FRMD5, FRMPD4, FST, FUCA1, FZD6, FZD8, G0S2, G6PD, GALNT14, GALNT6, GAS6, GASK1B, GBP3, GBP4, GDNF, GFPT2, GFRA1, GIMAP2, GLA, GMPR, GPAM, GPAT3, GPNMB, GPR63, GRAMD1B, GRIN2A, GRN, GRPR, GSE1, GSTK1, GSTM5, H1-2, H2AC6, HCLS1, HELZ2, HERC5, HERC6, HES7, HLA-B, HMGA1, HMGA2, HMGCR, HMGN3, HOMER2, HOXB3, HOXB4, HPSE, HRAS, HSD11B1, HSPB8, ICAM1, IDO1, IFFO2, IFI16, IFI30, IFI35, IFI44, IFI44L, IFI6, IFIH1, IFIT1, IFIT2, IFIT3, IFIT5, IFITM1, IFITM2, IFITM3, IFNB1, IGF2, IL11, IL12RB1, IL1A, IL1B, IL1RAPL1, IL22RA1, IL24, IL31RA, IL4R, INHBA, INKA2, INSIG1, IP6K3, IRAK3, IRF1, IRF7, IRF9, ISG15, ISG20, ITGA1, ITGA2, ITGA6, ITPKB, ITPRIP, JUP, KCNG1, KCNJ15, KCNMA1, KCNN2, KCNU1, KCTD12, KIAA1217, KIF21B, KISS1, KIT, KLF10, KRT15, KRT18, L1CAM, L1TD1, LACTB, LAMA5, LAMB3, LAMP3, LAP3, LARGE1, LBH, LCE1F, LCP1, LETM2, LGALS3BP, LGALS9, LGMN, LGR5, LMCD1, LNPEP, LOXL1, LOXL4, LPAR3, LRIG3, LRRC8A, LRRC8C, LRRIQ1, LRRTM2, LTBP1, LUM, LY6E, LYPD1, LZTS1, MAFF, MALL, MAMDC4, MAN2B2, MAP1B, MAP2, MAP3K1, MARCHF4, MATN2, MBNL2, MDK, MEAK7, MEDAG, MEST, METTL17, MFGE8, MGAM, MGAT5, MIMS2, MKX, MME, MMP1, MMP3, MOV10, MR1, MTARC1, MTARC2, MTSS1, MX1, MX2, MXRA5, MYD88, MYEF2, MYO5B, NAGLU, NAPA, NAV3, NCBP3, NCOA7, NDRG1, NEO1, NEURL1B, NEXN, NFATC2, NFATC4, NFKBIA, NFKBIZ, NFXL1, NIBAN1, NLRC5, NLRP3, NMI, NMNAT2, NMU, NOL4L, NPC2, NPIPA7, NPPB, NPTX1, NREP, NRXN3, NT5C2, NTM, NTNG1, NTSR1, NUP62CL, OAS1, OAS2, OAS3, OASL, OLAH, OLFML3, OSBPL7, OSR2, P2RX6, P3H1, P3R3URF-PIK3R3, PAPPA2, PARP10, PARP12, PARP14, PARP9, PCDH18, PCMTD2, PCYOX1L, PCYT2, PDE1C, PDGFRB, PDLIM5, PEG10, PERP, PFDN4, PGRMC2, PHF11, PHKA1, PIEZO2, PIK3R3, PILRB, PITPNC1, PKD1L1, PKP1, PLAAT4, PLAU, PLAUR, PLCB2, PLEKHA4, PLEKHA7, PLPPR4, PLSCR1, PLSCR4, PLTP, PLXNA1, PLXNA2, PLXNC1, PML, PMP22, PNMA2, PNPT1, PODXL, POLD1, POLD2, POU2F2, PPARG, PPIC, PPM1K, PPP1R3B, PPP4R4, PREX1, PRKD2, PROCR, PROSER2, PRR16, PRSS23, PRSS3, PRUNE2, PRXL2A, PSMA7, PSMB9, PSME1, PSME2, PTGS2, PTN, PTPN1, PTPN11, PTPRF, PXN, RAB22A, RAB39B, RAB3B, RAD51B, RAET1G, RASGRF2, RASGRP3, RBL2, RELN, RERE, REX1BD, RFTN1, RHOB, RIGI, RIPOR2, RNASEL, RNF152, RNF213, ROBO4, ROR1, ROR2, RPL13, RPS21, RPS27L, RSAD2, RSPO4, RTP4, SACS, SAMD9, SAMD9L, SAMHD1, SCAMP4, SCARB1, SCARB2, SCG2, SCN2A, SDC4, SECTM1, SEMA5A, SEMA7A, SERPINB2, SERPINB7, SERPINB8, SERPING1, SERPINH1, SH3GL2, SHFL, SHOX, SIK3, SIM1, SLC12A5, SLC12A9, SLC15A3, SLC16A13, SLC22A3, SLC25A16, SLC2A12, SLC38A1, SLC38A10, SLC44A2, SLC68A1, SLC6A15, SLC7A14, SLC9A9, SLCO4A1, SLFN11, SLFN13, SLFN5, SLIT3, SMAGP, SMPD1, SNURF, SNX30, SORCS2, SOX9, SP100, SP110, SPARC, SPOCD1, SPOCK1, SPRY1, SPRY4, SPTLC3, SRF, SRPX, SRPX2, SRSF6, SRXN1, SSR4, SSTR1, ST3GAL1, ST6GALNAC3, STARD4, STAT1, STAT2, STC1, STING1, STK26, STMN3, STOM, STYK1, SULF2, SYNDIG1, SYT1, SYT14, SYT7, SYT9, TAP1, TAP2, TAPBPL, TBC1D5, TCIM, TCN2, TDRD7, TDRP, TENM2, TENT5A, TFAP2C, TFPI2, TGFBI, THBS2, THEMIS2, THSD4, TIE1, TIMP3, TIMP4, TLDC2, TLN2, TLR1, TLR3, TM4SF1, TMEM102, TMEM140, TMEM156, TMEM158, TMEM187, TMEM200A, TMEM229B, TMEM45A, TMEM62, TMTC1, TNFAIP2, TNFAIP6, TNFRSF10D, TNFRSF11A, TNFRSF14, TNFRSF21, TNFRSF6B, TNFRSF9, TNFSF10, TNFSF13B, TNFSF8, TNFSF9, TNS1, TNS3, TOMM34, TOX2, TP53INP1, TP53RK, TPBG, TPD52L2, TPMT, TRANK1, TREM1, TRHDE, TRIB1, TRIM14, TRIM21, TRIM22, TRIM38, TRIM5, TRIM56, TRIM69, TRIP6, TRNP1, TRPA1, TRPM8, TSPAN14, TTC9, TUBGCP6, TWIST1, TYMP, UBA7, UBE2C, UBE2L6, UIMC1, UNC119B, USP12, USP18, VAT1L, VDR, WNK4, XAF1, XPO1, YTHDF1, ZC3HAV1, ZFYVE1, ZFYVE26, ZMIZ1, ZMYND15, ZNF134, ZNF135, ZNF185, ZNF219, ZNF334, ZNF419, ZNF587B, ZNF608, ZNF763, ZNF814, ZSCAN18
